Paper: PMC5220136
Gene lists read by software from the paper's tables and supplementary files (Rummagene). Names were converted to human gene symbols, whatever the organism studied; row order is not kept.

Column: leu2016165x4.xls-df-Supplementary_Table_S3_Expression_log2cpm_of_genes_characteristic_of_hematopoietic_progenitors_in_primary_specimens_and_cell_lines
Caption: Click here for additional data file
Genes (1370): AAGAB, AAK1, ABCA13, ABCB4, ABCB6, ABCB7, ABCC4, ABCC5, ABCD2, ABCE1, ABCF2, ABHD11, ABITRAM, ABL2, ABR, ABRAXAS1, ACER3, ACOT9, ACP1, ACP5, ACSL1, ADCY5, ADD1, ADIPOR1, ADRM1, ADSS1, ADSS2, AFAP1, AFG2B, AGFG1, AGPAT5, AGPS, AKAP9, ALAD, ALAS1, ALAS2, ALDH3A2, ALDH7A1, ALDOA, ALG3, ALG8, ALKBH1, ALS2, AMPD3, ANAPC13, ANAPC5, ANKLE2, ANKRD12, ANKRD22, ANKRD23, ANKRD28, ANKRD46, ANKRD9, ANO10, ANXA2, ANXA3, AP1G1, AP1S2, AP2A2, AP3S1, AP3S2, APBB2, APEH, APEX1, API5, APIP, APP, ARCN1, ARHGAP19, ARHGAP32, ARHGAP42, ARL2, ARL2BP, ARL4C, ARL6IP1, ARLN, ARPC5L, ARRDC1, ARRDC2, ARSB, ASAP1, ASB1, ASCC1, ASCC2, ASF1B, ASH1L, ASNS, ASNSD1, ASPRV1, ASRGL1, ATAD5, ATF6, ATG10, ATG4A, ATL3, ATP2C1, ATP5MC2, ATP6AP2, ATP6V0A1, ATP6V0B, ATP6V0E1, ATP6V1C1, ATP6V1E1, ATP6V1F, ATP8A1, ATP9B, ATPAF1, ATRN, ATXN10, AUH, B3GALT6, B4GALT4, BAALC, BAG2, BAZ1A, BBS4, BCAP29, BCKDHA, BCKDHB, BCL2, BCL2L11, BCOR, BET1, BIRC5, BLVRB, BMPR1A, BNIP3L, BPGM, BPHL, BRI3BP, BRMS1, BSG, BZW2, C11orf24, C14orf93, C18orf32, C19orf38, C1GALT1, C3, C3orf62, C5orf22, C5orf63, C9orf85, CA1, CABLES2, CAMKMT, CAMTA1, CAND1, CASP1, CASP7, CAST, CBFB, CCAR1, CCDC102A, CCDC127, CCDC136, CCDC22, CCDC28A, CCDC61, CCDC86, CCDC88B, CCNA2, CCNB1, CCNC, CCND3, CCP110, CCR1, CCR2, CCT3, CCT4, CD14, CD2BP2, CD300A, CD33, CD34, CD3D, CD69, CDADC1, CDC123, CDC25B, CDC37L1, CDC42, CDC42EP3, CDC45, CDC6, CDCA2, CDCA3, CDCA7L, CDK14, CDK2AP2, CDK4, CDK5, CDK6, CDK8, CDKAL1, CDKN3, CDR2, CDT1, CEBPZ, CEMIP2, CENPM, CENPP, CENPV, CEP350, CEP70, CERS4, CERS6, CES3, CETN3, CFDP1, CGN, CHAC1, CHCHD4, CHD5, CHLSN, CHML, CHRNB1, CHST14, CILK1, CIRSR, CISD2, CITED2, CKAP2L, CKLF, CLASP1, CLDN15, CLEC10A, CLEC12A, CLINT1, CLP1, CLPTM1L, CMAS, CMTM7, CNOT9, COA5, COA8, COBLL1, COL18A1, COL1A1, COL5A1, COMMD1, COMMD10, COMMD5, COMMD7, COX11, COX8C, CPD, CPEB4, CPNE8, CPOX, CPSF2, CPSF3, CPXM1, CRTAC1, CRYZL1, CSF2RB, CSGALNACT2, CSNK1D, CSNK1G3, CSPP1, CSRP1, CST7, CTBP2, CTBS, CTC1, CTDSPL2, CTNNAL1, CTNNBL1, CTPS2, CTSC, CTSG, CTSH, CTSS, CTSZ, CUL2, CUL5, CUX1, CX3CR1, CYB5B, CYP2D6, CYP2E1, DAAM1, DAD1, DAP, DAP3, DAPP1, DBI, DBT, DCAF10, DCAF12, DCK, DCP2, DCTD, DCTN2, DCUN1D4, DDIT4, DDX18, DDX20, DDX27, DDX28, DDX31, DDX51, DDX59, DEDD2, DEF8, DEGS1, DENND1C, DERA, DERL2, DFFB, DGCR2, DHCR7, DHODH, DHRS7, DHX35, DHX37, DHX8, DHX9, DICER1, DIMT1, DIS3L, DLAT, DMAC2, DNA2, DNAJB13, DNAJC21, DNMT3A, DNMT3L, DOCK10, DOK3, DPAGT1, DPH5, DRAM1, DTL, DTNBP1, DTX4, DUSP11, DUSP4, DUSP5, DYNC2I2, DYNLRB1, E2F2, E2F8, EAF1, ECHDC3, EEF1B2, EEF1D, EFNA3, EGR1, EHBP1L1, EIF3G, EIF5A2, EIF6, ELANE, ELMOD2, ELOVL5, ELP2, ELP3, EMILIN1, EMILIN2, EMP1, ENDOD1, ENG, ENOPH1, ENSA, ENTPD5, ENTPD7, EPB42, EPHB6, EPOR, EPS15, ERCC1, ERCC8, ERGIC2, ERI1, ERLIN1, ERMAP, ERP44, ESCO2, ESPL1, ETF1, ETFRF1, ETV1, EVI2A, EXOC5, EXOC6, EXOG, EXT1, F13A1, FAABTP, FAM107B, FAM117B, FAM149B1, FAM168B, FANCM, FASTKD1, FASTKD2, FBXO33, FBXO34, FBXO43, FBXO45, FBXW9, FCER1G, FCGR1A, FCGR2B, FCGRT, FCN1, FCSK, FDPS, FDX1, FERRY3, FGD4, FGFR1, FGFRL1, FGL2, FGR, FIGNL1, FMR1, FNDC3B, FNIP1, FOXK1, FPGS, FPR1, FRMD8, FSAF1, FTH1, FTSJ1, FUT4, FUT7, FYTTD1, FZD7, G2E3, G6PC3, G6PD, GABPB2, GADD45A, GAK, GALK1, GALK2, GALM, GALNT10, GAPVD1, GART, GAS7, GATA3, GATAD2A, GATC, GBE1, GCHFR, GCNT1, GCSH, GDI2, GEM, GET3, GET4, GFM1, GGA2, GHITM, GLRX, GMCL1, GMDS, GMIP, GMPPA, GMPR2, GNA15, GNAS, GNB4, GNL1, GNPNAT1, GNPTAB, GOLIM4, GOPC, GORASP2, GPATCH1, GPATCH4, GPC1, GPCPD1, GPHRB, GPN2, GPR135, GPR160, GPT2, GPX4, GRINA, GRIPAP1, GRSF1, GSR, GSTM4, GSTO1, GTF2A1, GTF2IRD2, GTF3A, GTPBP10, GTPBP2, GTPBP8, GTSF1, GUSB, GYS1, H1-5, H2AZ2, HABP4, HACE1, HADHB, HAGH, HARBI1, HAX1, HBA2, HBS1L, HCFC2, HCK, HCST, HDC, HDGF, HDHD2, HEBP1, HECTD1, HECTD3, HEG1, HERC6, HERPUD2, HES6, HGSNAT, HIBADH, HIBCH, HIF1AN, HLA-DMA, HLA-DMB, HMBS, HNRNPAB, HP, HPF1, HPSE, HROB, HSD11B1, HSPA13, HSPA1A, HSPA4L, HSPA9, HSPBAP1, HTATIP2, HVCN1, HYCC1, ID1, IDH1, IDH2, IFI30, IFI44, IFIH1, IFITM10, IFRD2, IFT38, IFT80, IFT81, IFTAP, IGHMBP2, IGLL1, IGSF10, IL13RA1, ILF3, IMPA2, ING5, INPP5F, INPPL1, INSIG2, INTS4, INTS6L, IP6K2, IPCEF1, IPMK, IQGAP2, IRF8, IRX2, ISG20L2, ITGA1, ITGA3, ITGA9, ITGAM, ITPA, JUN, KATNB1, KCNJ2, KCNK12, KCNMB4, KCTD18, KCTD7, KHNYN, KIAA0825, KIF1B, KIF21A, KLF11, KLF3, KLHDC2, KLHDC4, KLHL26, KLHL5, KPNA1, KRTCAP2, KTI12, KYAT3, L3MBTL2, L3MBTL3, LAGE3, LAMP1, LAMP2, LAMTOR3, LAPTM4B, LARP7, LBR, LCLAT1, LCMT1, LCORL, LDLRAD3, LGALS12, LGMN, LHFPL2, LIG3, LIMS1, LIN9, LMAN1, LMAN2, LMF1, LMTK2, LNPK, LPAR4, LPAR6, LPCAT1, LPCAT2, LRG1, LRP12, LRRC20, LRRC28, LRRC34, LRRC59, LSM11, LTA4H, LTB4R, LUZP1, LXN, LY86, LYPLAL1, LYSMD4, LYST, LZIC, MACIR, MACROD1, MACROH2A1, MAFF, MAGOH, MANBA, MANF, MAP1LC3B, MAP2K1, MAP2K4, MAP3K4, MAP4K2, MAP4K5, MAPK1, MAPK7, MAPKAPK3, MAPRE2, MARCHF2, MARCHF8, MARCHF9, MARS2, MASTL, MBTD1, MCEE, MCM2, MCM3, MCUB, MEAF6, MED14, MED6, MED7, MEPCE, METTL1, METTL16, METTL6, MEX3A, MFN2, MGAM, MGAT5, MGST3, MINDY2, MINPP1, MIS18BP1, MKRN1, MLC1, MLEC, MMD, MOB2, MOB3A, MON1A, MOSPD1, MPEG1, MPO, MPP1, MPRIP, MRPL16, MRPL38, MRPL44, MRPL50, MRPS10, MRPS12, MRPS18C, MRPS25, MRPS26, MRPS27, MRPS30, MRPS35, MSI2, MSMO1, MT2A, MTF1, MTFP1, MTFR1, MTG1, MTHFD1, MTHFD1L, MTHFD2, MTMR4, MTMR7, MTPAP, MTRF1, MTSS1, MTUS1, MTX2, MVD, MXD1, MXI1, MYB, MYCBP, MYCBP2, MYG1, MYO10, MYOF, MYOM2, NAA50, NAA60, NAAA, NADSYN1, NAPA, NAPG, NAT9, NAXD, NBAS, NCAPG2, NCAPH2, NCOA2, NDFIP2, NDUFAF2, NDUFB2, NDUFV1, NECAP2, NEK3, NEK4, NFAT5, NFATC2, NFIX, NFKBIA, NFKBIE, NFU1, NHSL2, NIN, NINL, NIPSNAP3A, NKG7, NLN, NOC3L, NOL9, NOLC1, NOTCH4, NPC2, NPTN, NR3C1, NR4A1, NR4A2, NRBF2, NRP1, NSDHL, NUCB2, NUCLEOLIN, NUDT15, NUDT4, NUF2, NUP205, NUP37, NUP42, NUP50, NUP62, NXT1, OAT, ODF2L, OGFR, OPN3, ORC4, ORMDL2, OSGEPL1, OSTF1, OSTM1, OTUD5, OXCT1, P2RY13, P4HB, PABIR1, PACC1, PAIP1, PAK1, PALS2, PANK1, PAPSS2, PAQR7, PARL, PARP1, PARP8, PATZ1, PBK, PC, PCCA, PDAP1, PDE4B, PDIA5, PDP2, PDXK, PEAK1, PES1, PEX11A, PEX39, PEX7, PFAS, PFDN1, PFDN4, PFKP, PGAM1, PGD, PGM3, PGP, PHF14, PHF5A, PI4K2B, PIAS2, PICALM, PIEZO1, PIGQ, PIK3CB, PINX1, PITHD1, PITPNB, PITRM1, PKD2, PLAA, PLAC8, PLBD1, PLCB1, PLD4, PLD6, PLEK, PLEKHA2, PLEKHA4, PLEKHF2, PLIN2, PNRC1, PODXL, POGLUT1, POGLUT2, POLD1, POLI, POLR1H, POLR2A, POLR3C, POLR3E, POP4, POT1, PPA1, PPAN, PPBP, PPDPF, PPFIBP1, PPFIBP2, PPID, PPIF, PPIL1, PPM1F, PPOX, PPP1R11, PPP1R13B, PPP1R14B, PPP2CB, PPP2R1B, PPP2R5C, PPP3R1, PPRC1, PRADC1, PRC1, PRCD, PRDX1, PRDX3, PREP, PRKAA1, PRKACB, PRKAR2B, PRKCE, PRKDC, PRKRA, PRMT2IP, PRMT6, PRP4K, PRPF18, PRPF4, PRPF40A, PRPSAP1, PRR3, PRTN3, PSD4, PSIP1, PSMA3, PSMB10, PSMC1, PSMC6, PSTPIP2, PTCD2, PTCD3, PTDSS2, PTPRK, PTPRO, PUS7L, PYCARD, PYGM, QARS1, QDPR, RAB11FIP4, RAB24, RAB31, RAB32, RAB43, RAB44, RAB6A, RAB7A, RABAC1, RABEPK, RABGAP1L, RABGGTA, RAD18, RAD51, RAD51C, RAG1, RAPGEF3, RASA1, RASD1, RASL10A, RASSF4, RBBP6, RBCK1, RBFOX3, RBM19, RBM34, RBM44, RBMS1, RBX1, RC3H1, RCC1, RCC2, REEP1, RELCH, REST, RETSAT, RFESD, RFFL, RFTN1, RFWD3, RFX7, RGS10, RGS9, RHAG, RHOA, RHOU, RIOK3, RIOX2, RIPK1, RIPK3, RLIG1, RMC1, RMI1, RNASEH1, RNASEH2B, RNF130, RNF141, RNF157, RNF167, RNF19A, RNF41, ROBO3, RPAIN, RPE, RPGR, RPL10A, RPL13, RPL18, RPL22, RPN1, RPS20, RPS6KA4, RPS6KA5, RSRC1, RSU1, S100A1, S1PR1, S1PR4, SAC3D1, SACM1L, SAE1, SAMD10, SAP30, SART3, SASH1, SAT1, SAV1, SCAF11, SCARB1, SCD, SCFD2, SCO1, SCRN3, SDAD1, SDCBP, SDCCAG8, SDF2L1, SEC23IP, SEC61A1, SEH1L, SELENOI, SELL, SEMA4C, SEMA4D, SENP8, SEPTIN11, SEPTIN3, SEPTIN6, SEPTIN8, SERBP1, SERINC5, SERPINB8, SERPINF2, SERTAD2, SERTAD3, SF3A2, SFPQ, SFXN2, SFXN4, SGCB, SGK3, SH3BGRL3, SHISA2, SHMT1, SHMT2, SIAH2, SINHCAF, SIPA1L1, SIRT3, SKIC8, SKIL, SLBP, SLC10A7, SLC11A1, SLC12A4, SLC12A6, SLC14A1, SLC15A4, SLC16A1, SLC16A5, SLC1A5, SLC22A23, SLC22A4, SLC23A2, SLC25A15, SLC25A3, SLC25A30, SLC25A33, SLC25A37, SLC25A38, SLC25A44, SLC29A1, SLC2A5, SLC33A1, SLC35A3, SLC35E1, SLC38A10, SLC38A5, SLC39A3, SLC41A1, SLC45A3, SLC49A4, SLC4A1, SLC4A8, SLC66A2, SLC66A3, SLC75A1, SLC7A8, SLCO3A1, SLFN12L, SLIT2, SLK, SLPI, SMAD7, SMAP1, SMARCA2, SMARCA4, SMC5, SMN1, SMOX, SMU1, SMUG1, SNAPC2, SNAPC5, SNCA, SNRNP48, SNRPB2, SNRPC, SNUPN, SNX1, SNX13, SNX20, SNX8, SNX9, SOCS5, SOCS6, SORL1, SOS1, SPAST, SPATA6, SPC25, SPCS3, SPECC1, SPHK1, SPIRE1, SPN, SPOPL, SPPL2A, SPR, SPRED2, SPRING1, SPTA1, SPTLC2, SRD5A1, SREK1, SRF, SRI, SRP68, SRPK1, SRSF1, SSBP3, SSBP4, SSH1, SSR1, SSR2, SSR4, ST3GAL5, ST3GAL6, ST7L, STAM, STAMBPL1, STK17B, STMP1, STRADB, STRN4, STX17, STX2, STYX, SUCLA2, SULT1A1, SUPV3L1, SURF6, SV2A, SVIP, SYAP1, SYCE2, SYNJ1, SYT11, TACC1, TADA2B, TAF13, TAGLN2, TAMM41, TAPT1, TASL, TASP1, TBCEL, TBL3, TBXA2R, TCEA1, TCF25, TCF4, TCN2, TCP11L2, TCTA, TCTN2, TDRD3, TDRKH, TEN1, TENT4B, TENT5A, TENT5C, TET1, TEX2, TFB2M, TFDP2, TFRC, THBS1, THOC5, TIFA, TIMP2, TIPE2, TJP3, TK1, TLK1, TLN1, TLR1, TLR6, TM9SF1, TMCC1, TMCC2, TMED10, TMED2, TMED3, TMED4, TMEM14C, TMEM161A, TMEM165, TMEM167A, TMEM177, TMEM185B, TMEM186, TMEM201, TMEM208, TMEM216, TMEM218, TMEM250, TMEM33, TMEM43, TMEM50B, TMEM97, TMEM9B, TMPO, TMX1, TMX4, TNRC6B, TNS3, TOMM22, TOX, TPRG1L, TRAFD1, TRAK1, TRAK2, TRAPPC2L, TREX2, TRIM13, TRIM28, TRIM3, TRIM56, TRIM59, TRIM9, TRIR, TRMT2B, TRMT6, TROAP, TSPAN13, TSPAN17, TSPAN31, TSPAN33, TSPYL4, TSTD1, TTC13, TTC28, TTC9C, TTF2, TTLL4, TTLL9, TUSC3, TWF2, TXNDC12, TXNDC15, TYROBP, TYW2, UBA5, UBAC1, UBAC2, UBAP1, UBE2Q2, UBE2V2, UBE2W, UBFD1, UBLCP1, UBQLN2, UBTD1, UBXN2A, UFC1, UFM1, UGDH, UGGT1, ULK2, UMPS, UPB1, UQCC4, URM1, UROD, USP14, USP24, USP25, USP32, USP34, USP38, USP45, USP7, UTP25, UTP6, VAMP2, VARS2, VAT1L, VEZT, VIPR2, VLDLR, VMA22, VPS11, VPS33B, VPS37A, VPS45, VPS8, WDFY4, WDR18, WDR26, WDR36, WDR7, WDR73, WDR77, WEE1, WIPI1, WRN, WWC2, XKR8, XPNPEP3, XPO5, XPO7, XRRA1, YDJC, YLPM1, YPEL5, ZBTB20, ZBTB37, ZC3H12C, ZCCHC8, ZDHHC9, ZEB2, ZFAND2A, ZMYM3, ZMYND8, ZNF213, ZNF266, ZNF383, ZNF496, ZNF574, ZNF706, ZNF740, ZNF76, ZNF830, ZRANB3, ZRSR2, ZSCAN21, ZWINT, ZXDB, ZZZ3

Column: leu2016165x9.xls-Expression_values-Supplementary_Table_S8_Gene_expression_log2cpm_and_reproducibility_of_drug_target_genes
Caption: Click here for additional data file
Genes (107): ABCC4, ABCC5, ARL2BP, BRAF, BRD2, BRD3, BRD4, CDA, CDK1, CDK2, CDK4, CDK5, CDK6, CDK7, CDK8, CDK9, CENPB, CHD3, CHD4, CMPK1, CTBP1, CTBP2, DCK, DCTD, ERBB2, EZH1, EZH2, FKBP5, FLT1, FLT3, FLT4, GCAT, HDAC1, HDAC10, HDAC2, HDAC3, HDAC4, HDAC5, HDAC6, HDAC7, HDAC8, HDAC9, ID1, INPP5F, JAK2, KDM1A, KDM6A, KDM6B, KIT, MAP4K4, MBD1, MBD2, MBD3, MECP2, MGMT, MTA1, MTA2, MYBBP1A, NT5C, NT5C2, NTRK1, PATZ1, PDGFRB, PHF21A, PSMC1, PSMC2, PSMC3, PSMC4, PSMC5, PSMC6, PSMD1, PSMD10, PSMD11, PSMD12, PSMD13, PSMD14, PSMD2, PSMD3, PSMD4, PSMD5, PSMD6, PSMD7, PSMD8, PSMD9, PSME1, PSME2, PSME3, PSMF1, RAF1, RBBP4, RBBP7, RCOR1, REST, RPN1, RRM1, RRM2, RRM2B, SAP18, SAP30, SIN3A, SIN3B, SLC28A3, SLC29A1, SLC29A2, TLE4, TPMT, TRRAP

Column: leu2016165x9.xls-Expression_values-Unnamed_1
Caption: Click here for additional data file
Genes (104): ABCC4, ABCC5, ARL2BP, BRAF, BRD2, BRD3, BRD4, CDA, CDK1, CDK2, CDK4, CDK5, CDK6, CDK7, CDK8, CDK9, CENPB, CHD3, CHD4, CMPK1, CTBP1, CTBP2, DCK, DCTD, ERBB2, EZH1, EZH2, FKBP5, FLT1, FLT3, FLT4, GCAT, HDAC1, HDAC10, HDAC2, HDAC3, HDAC4, HDAC5, HDAC6, HDAC7, HDAC8, HDAC9, INPP5F, JAK2, KDM1A, KIT, MAP4K4, MBD1, MBD2, MBD3, MECP2, MGMT, MTA1, MTA2, MYBBP1A, NT5C, NT5C2, NTRK1, PATZ1, PDGFRB, PHF21A, PSMC1, PSMC2, PSMC3, PSMC4, PSMC5, PSMC6, PSMD1, PSMD10, PSMD11, PSMD12, PSMD13, PSMD14, PSMD2, PSMD3, PSMD4, PSMD5, PSMD6, PSMD7, PSMD8, PSMD9, PSME1, PSME2, PSME3, PSMF1, RAF1, RBBP4, RBBP7, RCOR1, REST, RPN1, RRM1, RRM2, RRM2B, SAP18, SAP30, SIN3A, SIN3B, SLC28A3, SLC29A1, SLC29A2, TLE4, TPMT, TRRAP
